Paper: PMC6937697
Gene lists read by software from the paper's tables and supplementary files (Rummagene). Names were converted to human gene symbols, whatever the organism studied; row order is not kept.

Column: 12864_2019_Article_6411.nxml--Gene
Caption: In the qPCR analysis, five of the six analyzed genes (LRP1B, Col**2**)  Relative gene expression between healthy and FHS proximal femur in RNA-Seq and qPCR analyses in 35-day-old broilersGeneLRP1BCol28A1PERP2FAM180ACHST1PLIN1
Genes (12): SLC30A10, G0S2, CCL19, GFRA2, SAMD9L, ANGPTL5, FAM180A, OLFML1, ABI3BP, ADGRG2, DPT, C17orf67
